Paper: PMC11141881
Source: Rummagene, which extracts columns of genes from supplementary tables. Genes are given as human symbols even where the study used another organism, and not in the table's order.

Column: jciinsight-9-173603-s176.xlsx-Fig5_A-F-Fig5_A
Genes (6): ADAMTS4 ADAMTS5 CCL2 IL6 MMP13 MMP3
